Source: Rummagene, which extracts columns of genes from supplementary tables. Genes are given as human symbols even where the study used another organism, and not in the table's order.

Genes (5): C2, C4A, CD4, C3, SLC25A5
Column: foods-15-00065.nxml-Table_1-Samples_ntot_32

Paper: PMC12785392
